Source: Rummagene, which extracts columns of genes from supplementary tables. Genes are given as human symbols even where the study used another organism, and not in the table's order.

Genes (30): ADH1B APEH APOC1 ATG16L1 COG4 CYP2R1 DUSP18 FAM131C FOXO6 GC GCKR GEMIN2 GRSF1 HAL HERPUD1 INSIG2 LIPC MAU2 NADSYN1 PADI1 PROM1 RER1 SDR42E1 SHFL SP1 STRN TEX15 TSKU USP3 WIPI1
Column: media-1.xlsx-Table_S3_Classification_of_colo-Unnamed_3
Caption: 2021. Complete summary of the datasets present in the eQTL Catalogue is shown in **Supplementary Table 1**

Genes (23): ADH1B APOC1 CETP CYP1B1 CYP2R1 FLG FOXO6 GC GCKR HAL HSD17B11 INSIG2 LDLR LIPC PADI1 PLA2G3 PROM1 SDR42E1 SEC23A SORT1 TSKU UGT2B15 USP3
Column: media-1.xlsx-Table_S3_Classification_of_colo-Unnamed_4
Caption: 2021. Complete summary of the datasets present in the eQTL Catalogue is shown in **Supplementary Table 1**

Paper: PMC10104061
